Source: Rummagene, which extracts columns of genes from supplementary tables. Genes are given as human symbols even where the study used another organism, and not in the table's order.

Genes (33): JAK2, TP53, SF3B1, NRAS, KIT, NOTCH1, DDX3X, CBL, XPO1, ETV6, IDH1, PTEN, BRAF, CDKN2A, PHF6, ATM, FLT3, NPM1, FBXW7, CEBPA, WT1, RUNX1, ASXL1, TET2, IDH2, GNAS, KLHL6, EZH2, PTPN11, DNMT3A, MYD88, ZMYM3, KRAS
Column: pone.0153016.s002.docx-0-Gene
Caption: targeted next-generation sequencing panel for 33 hematologic malignancy-associated genes (TruSeq Custom Amplicon, Illumina Inc.; **S1 Table**)  Genomic regions targeted in the next-generation sequencing panel for 33 hematologic malignancy-associated genes plus CEBPA at the University of Pennsylvania.(DOCX)  Click here for additional data file

Paper: PMC4822876
